Paper: PMC10058167
Gene lists read by software from the paper's tables and supplementary files (Rummagene). Names were converted to human gene symbols, whatever the organism studied; row order is not kept.

Column: pone.0283702.s001.docx-0-Protein
Caption: specifically associated with inflammation are labeled in Fig 3B. Their annotations are listed in **S1 Table**  Annotation of proteins related to inflammation in Gene Ontology terms.The annotation was obtained from the UniProt database (https://www.uniprot.org/).(DOCX)  Click here for additional data file
Genes (15): PSMD3 XRCC6 UBR4 DDX3X ACLY AGL NAMPT C3 PYGL CAND1 CAPN1 PYGB CYFIP1 DYNC1H1 PSMC2
